Gene lists read by software from the paper's tables and supplementary files (Rummagene). Names were converted to human gene symbols, whatever the organism studied; row order is not kept.

Genes (13): CCNA2, CCNB1, CCNB2, CCND1, CCND2, CCNE1, CCNE2, CCNF, CCNG2, CDK2, CDKN1A, CDKN2A, CDKN2B
Column: v1.xml-Table_3-Gene_ID

Genes (7): COL12A1, COL1A2, COL4A1, COL6A2, LAMA4, LAMB1, LAMB3
Column: v1.xml-Table_4-Gene_ID

Paper: PMC3622050
